Paper: PMC4419548
Gene lists read by software from the paper's tables and supplementary files (Rummagene). Names were converted to human gene symbols, whatever the organism studied; row order is not kept.

Column: peerj-03-926.pdf-0-Table_1_Summary_statistics_calculated_in_DnaSP_None_of_the_Tajima_s_D_values_were_significant; peerj-03-926.pdf-56-Table_5_Distribution_of_individuals_in_haplogroups_Number_of_individuals_falling_in_haplogroups_1_2
Genes (7): DKK1, RSAD2, TF, ERMAP, SI, COX5A, KL
